Paper: PMC7751033
Gene lists read by software from the paper's tables and supplementary files (Rummagene). Names were converted to human gene symbols, whatever the organism studied; row order is not kept.

Column: ijccm-24-1037.nxml--Unnamed_5
Caption: **Table 3**  Role of T helper lymphocytes in posttrauma immunopathogenesis and outcome of polytrauma patientsCytokinesIL-6Th-1 Th-2IL-4IL-5IL-9IL-22
Genes (5): IL22 IL4 IL9 IL5 IL6
